Gene lists read by software from the paper's tables and supplementary files (Rummagene). Names were converted to human gene symbols, whatever the organism studied; row order is not kept.

Genes (212): AAMP, ABCD3, ADAM9, AFG3L2, AGK, AGPAT1, AIFM1, ALG1, AMFR, ANO6, ARCN1, ASPH, ATP2A2, ATP5F1A, ATP5F1B, ATP5F1C, ATP5PB, ATP5PD, ATP5PO, ATP6AP1, ATP6AP2, BAG2, BSG, CALU, CAMLG, CANX, CD320, CDC50A, CDH2, CDKN2A, CELSR1, CERS1, CERS2, CHPF2, CHST12, CISD1, CKAP2, CKAP4, CLGN, CLPTM1, COPA, COPB1, COPB2, COPG1, COPG2, COX15, CSE1L, CTNNA1, CTSD, CYP51A1, DDOST, DERL2, DGKE, DIAPH1, DIPK1B, DNAJA1, DNAJA2, DNAJB11, DNAJC10, DNAJC11, DNAJC7, DPM1, EDEM1, EIF2B3, EMC2, EPRS1, ERLIN2, ERP29, EXOC1, FAR1, FAT1, FKBP10, FOXRED2, FUCA2, GANAB, GLA, GOLGA2, GOSR1, GPC4, GSPT1, GTSE1, HACD3, HADHA, HADHB, HM13, HMOX2, HS2ST1, HS6ST2, HSD17B11, HSD17B12, HSPH1, HUWE1, IGSF8, IMMT, IMPDH2, ITGB1, ITM2C, JPH1, KLC2, KTN1, LAMP1, LAMTOR1, LPGAT1, LRIG2, LRIG3, LRRC59, LRRC8A, MAGT1, MBOAT7, METTL13, MGAT2, MGST3, MT-ATP8, MTCH1, MTCH2, NACA, NAGA, NAGLU, NBAS, NCSTN, NDST1, NDUFB10, NDUFS2, NUBP2, OGFOD3, P4HB, PCSK6, PDIA3, PDIA6, PFDN1, PLD3, PLOD3, PLXNB2, POLE3, POMT1, PPT1, PRAF2, PREB, PRKAR1A, PRKAR2A, PRKCSH, PSMC2, PSMC4, PSMC5, PSMC6, PSMD1, PSMD11, PSMD12, PSMD14, PSMD4, PSMD6, PTPN1, PYGL, QSOX2, RAB14, RABGGTB, RCN1, RNASET2, RNF149, RPL10, RPN1, RPN2, RPS7, SCD, SEC63, SEL1L, SFXN4, SGTA, SH3GLB1, SLC12A2, SLC1A5, SLC25A19, SLC25A6, SLC27A4, SLC38A2, SLC39A14, SLIT2, SNRPD3, SORT1, SPCS2, SPTLC1, SQSTM1, SRPRB, STT3A, STT3B, STX18, SUMF2, SURF4, TBL2, TCAF1, TCTN3, THEM6, TMED10, TMED9, TMEM201, TMEM259, TMEM43, TMX1, TOM1, TOM1L2, TRABD, TXNDC5, TXNL1, UBAC2, UBE2G2, UBXN1, UBXN4, UFD1, VDAC2, WDR26, YJU2, YME1L1
Column: EMBJ-41-e110959-s009.xlsx-CNX_enrichment_filtered-Gene_name
Caption: EDEM1, ERp29, and PDIA3, supporting the validity of our approach (Fig 1C and Dataset **EV1**)  Dataset EV1  Click here for additional data file

Genes (178): ABCB1, AEBP2, AGPAT4, ALKBH2, ALPK1, AMD1, AMMECR1L, ANAPC2, ANKRD40, ARHGAP8, ATL2, ATP6AP2, ATP6V1G1, AVEN, BCAP31, BCL7A, BECN1, BLVRA, C18orf21, C5orf22, CANX, CC2D1A, CCDC32, CDC6, CDK4, CDK8, CELSR2, CEP112, CEP135, CEP290, CEP76, CHDH, CHKA, CIAO3, CLCC1, CNN3, CNNM2, COBLL1, DCAF12, DCAF13, DDHD1, DNAJC17, DNMBP, DSC3, DYNC2LI1, EPHB2, ESCO2, EXT2, FARP1, FBXL4, FBXW11, FDX1, FKBPL, FTSJ1, GGACT, GNL3, HABP4, HDHD3, HEY1, HLA-B, HMBOX1, HOOK1, HOXA11, HOXC11, IKBKB, INVS, ISL1, ITM2B, IWS1, JARID2, JPH1, KIAA0753, LIMK2, LMBRD2, LRIG2, LRRC8D, LSM14A, LYRM7, MDC1, MELK, MET, MFAP1, MLF2, MRPS21, MRTFA, MSI2, MT-ND1, MTBP, MYL6, NDUFS5, NGDN, OSGEPL1, PAWR, PBX1, PDP2, PDZD11, PIAS3, PIGO, PKN3, PKNOX1, PLCB1, PLEKHG3, POLG2, POLR2C, PPP1R13L, PRCC, PSAP, PTDSS2, PTPN9, RAB1A, RABEP1, RANBP1, RBM19, RBM3, RBM34, RBPMS, RFWD3, RIC8B, RICTOR, RIGI, RMDN3, RMND5A, RNF4, RPE, RPL23, RPL35, SDHC, SESN2, SLC29A1, SLC39A14, SLC39A6, SLC47A1, SLC7A6, SMNDC1, SMURF1, SNAPC4, SRPK1, STARD4, STK3, STK38L, STX3, SUGCT, SYN3, TAP1, TARBP2, TBP, TELO2, TENM3, THAP11, THG1L, TIPIN, TMEM259, TPP1, TRABD, TRIM37, TRIM5, TRMT112, TSSC4, TTC14, TTC39B, TUBE1, TUBGCP5, TYMS, TYRO3, TYSND1, UBE2V2, UHRF2, UNC119, USP33, VPS13D, VRK2, WASHC2C, WDR54, YIF1B, ZFP91, ZFYVE26, ZNF277, ZNF593
Column: EMBJ-41-e110959-s008.xlsx-Proteome_analysis_filtered-Gene_name
Caption: cells revealed reduced levels for several nonglycosylated membrane proteins (Appendix Fig S1C and Dataset **EV2**)  Dataset EV2  Click here for additional data file

Paper: PMC9753464
